Paper: PMC9194970
Source: Rummagene, which extracts columns of genes from supplementary tables. Genes are given as human symbols even where the study used another organism, and not in the table's order.

Column: LIO2-7-894.nxml--Gene
Caption: gene sets in the TCGA database for all thyroid and thymus tumor studies. Table **4**  Preliminary screening result of driver genesMLLT10FLNACYLDHLA‐BKMT2DSFPQMUC16EEF2KMT2C
Genes (8): CYLD, EEF2, FLNA, KMT2C, KMT2D, MLLT10, MUC16, SFPQ
